Gene lists read by software from the paper's tables and supplementary files (Rummagene). Names were converted to human gene symbols, whatever the organism studied; row order is not kept.

Genes (5): F5, F7, F3, ATP5PF, F8
Column: antioxidants-14-01199.nxml-Table_4-Emulsion_System

Paper: PMC12562244
